Paper: PMC7109083
Gene lists read by software from the paper's tables and supplementary files (Rummagene). Names were converted to human gene symbols, whatever the organism studied; row order is not kept.

Column: 41598_2020_62458_MOESM2_ESM.xlsx-Table_S5-Unnamed_8
Caption: clade, and ten species were selected from the Asterids, which also includes lettuce. (Table **S1**)  Supplementary Table S1-7
Genes (5): BAG6 C6orf47 CLIC1 GPANK1 PRB3
